Paper: PMC11572673
Source: Rummagene, which extracts columns of genes from supplementary tables. Genes are given as human symbols even where the study used another organism, and not in the table's order.

Column: WJP-14-1746.nxml-Table_2-Gene
Genes (9): MT-ND4, MT-ATP6, MT-ND6, C2, MT-ND3, MT-ND2, MT-ND5, MT-ND1, MT-CYB
